Paper: PMC4793140
Gene lists read by software from the paper's tables and supplementary files (Rummagene). Names were converted to human gene symbols, whatever the organism studied; row order is not kept.

Column: MI2016-4028353.nxml--PRMTs
Caption: (b) Regulatory partner: interaction with regulatory proteins can control the activity of PRMTsPRMT5SWI/SNF chromatin complexExon junction complex component and RNA-binding protein Y14PRMT1BTG1-binding chromatin assembly factor 1 (CAF1)BTG1PRMT2PRMT3PRMT7
Genes (6): PRMT7, PRMT1, PRMT3, PRMT5, BTG1, PRMT2
